Paper: PMC11520845
Source: Rummagene, which extracts columns of genes from supplementary tables. Genes are given as human symbols even where the study used another organism, and not in the table's order.

Column: 13073_2024_Article_1390.nxml-Table_4-Gene; 13073_2024_1390_MOESM1_ESM.xlsx-Table_S12-gene
Genes (32): ALPK3, DMD, DOLK, ELAC2, FGFR3, FHOD3, FLNC, JAK1, KLHL24, LZTR1, MAP3K7, MTO1, MYBPC3, MYH7, NAA15, NF1, NKX2-5, NPHP3, PRKAG2, RAF1, RRAGC, RYR2, SCN5A, SCN8A, SCO2, TAB2, TBX20, TKFC, TNNI3, TPM1, TREX1, TTN

Column: 13073_2024_1390_MOESM1_ESM.xlsx-Table_S2-Table_S2_Cardiomyopathy_panel_lists
Genes (111): AARS2, ABCC9, ACAD9, ACADVL, ACTA1, ACTC1, ACTN2, AGK, ALMS1, ALPK3, BAG3, CACNA1C, CDH2, COA5, COA6, COX10, COX15, CPT2, CSRP3, DES, DMD, DNAJC19, DOLK, DSC2, DSG2, DSP, EMD, EPG5, FHL1, FHOD3, FKTN, FLNC, GAA, GUSB, HADHA, HADHB, HRAS, IDH2, IDUA, JPH2, JUP, KRAS, LAMP2, LMNA, LMOD2, LZTR1, MAP2K1, MAP2K2, MLYCD, MMUT, MRAS, MRPL44, MYBPC3, MYH6, MYH7, MYL2, MYL3, MYLK3, MYPN, NDUFA11, NDUFA2, NDUFAF1, NDUFB11, NDUFS2, NDUFS8, NDUFV2, NEXN, NKX2-5, NONO, NRAP, NRAS, PCCA, PCCB, PKP2, PLD1, PLN, PPA2, PPCS, PPP1CB, PPP1R13L, PRKAG2, PTPN11, RAF1, RBM20, RIT1, RRAGC, RRAGD, RYR2, SCN5A, SCO1, SCO2, SHOC2, SLC22A5, SLC25A20, SLC25A4, SOS1, SOS2, SPEG, SPRED2, TBX20, TMEM43, TMEM70, TNNC1, TNNI3, TNNI3K, TNNT2, TPM1, TSFM, TTN, TTR, VCL

Column: 13073_2024_1390_MOESM1_ESM.xlsx-Table_S2-Unnamed_1
Genes (69): AGL, ANK2, ARSB, ATP5F1D, ATPAF2, BRAF, CBL, COX14, COX20, COX6B1, COX7B, COXFA4, CRLS1, CRYAB, EYA4, FAH, FASTKD2, FKRP, FLII, FNIP1, FOXRED1, GATA6, GLA, GLB1, GSN, HCN4, HFE, HGSNAT, IDS, LRPPRC, MIB1, MMACHC, NAA10, NAA15, NAGLU, NDUFA1, NDUFA10, NDUFAF2, NDUFAF3, NDUFAF4, NDUFAF5, NDUFB3, NDUFB8, NDUFS1, NDUFS3, NDUFS4, NDUFS6, NDUFS7, NDUFV1, NF1, NUBPL, PDLIM3, PET100, PNPLA2, RASA2, RHBDF1, RNF220, RPL3L, SDHA, SDHAF1, SDHD, SGCD, SGSH, SHMT2, SLC30A5, SURF1, TMEM126B, TOR1AIP1, UQCC2

Column: 13073_2024_1390_MOESM1_ESM.xlsx-Table_S2-Unnamed_2
Genes (121): A2ML1, ABCC9, ACADVL, ACTC1, ACTN2, AGL, ALMS1, ALPK3, ANKRD1, BAG3, BRAF, CACNA1C, CALR3, CAV3, CBL, CDH2, CHRM2, CPT2, CRYAB, CSRP3, CTF1, CTNNA3, DES, DMD, DNAJC19, DOLK, DSC2, DSG2, DSP, DTNA, ELAC2, EMD, EYA4, FHL1, FHL2, FKRP, FKTN, FLNC, GAA, GATA4, GATA6, GATAD1, GLA, HAND1, HCN4, HRAS, ILK, JPH2, JUP, KIF20A, KLF10, KRAS, LAMA4, LAMP2, LDB3, LMNA, LRRC10, LZTR1, MAP2K1, MAP2K2, MAP3K8, MED12, MRAS, MTO1, MYBPC3, MYH6, MYH7, MYL2, MYL3, MYLK2, MYLK3, MYOM1, MYOZ2, MYPN, NEBL, NEXN, NF1, NKX2-5, NPPA, NRAS, PCCA, PCCB, PDLIM3, PKP2, PLEKHM2, PLN, PPCS, PPP1CB, PRDM16, PRKAG2, PTPN11, RAF1, RASA1, RASA2, RBM20, RIT1, RRAS, RYR2, SCN5A, SDHA, SGCD, SHOC2, SLC22A5, SOS1, SOS2, SPRED1, TAFAZZIN, TBX20, TCAP, TMEM43, TMEM70, TMPO, TNNC1, TNNI3, TNNI3K, TNNT2, TPM1, TTN, TTR, TXNRD2, VCL

Column: 13073_2024_1390_MOESM1_ESM.xlsx-Table_S2-Unnamed_3
Genes (90): ABCC9, ACTC1, ACTN2, AKAP9, ALMS1, ALPK3, ANKRD1, BAG3, BRAF, CAV3, CAVIN4, CHRM2, CRYAB, CSRP3, CTNNA3, DES, DMD, DOLK, DSC2, DSG2, DSP, DTNA, EMD, EYA4, FHL1, FKRP, FKTN, FLNC, GAA, GATA4, GATAD1, GLA, HCN4, HFE, HRAS, ILK, JPH2, JUP, KRAS, LAMA4, LAMP2, LDB3, LMNA, LRRC10, MAP2K1, MAP2K2, MIB1, MT-ND1, MT-ND5, MT-ND6, MYBPC3, MYH6, MYH7, MYL2, MYL3, MYLK2, MYOZ2, MYPN, NEBL, NEXN, NKX2-5, NRAS, PDLIM3, PKP2, PLN, PRDM16, PRKAG2, PTPN11, RAF1, RBM20, RIT1, RYR2, SCN5A, SGCD, SHOC2, SOS1, TBX20, TCAP, TGFB3, TMEM43, TMPO, TNNC1, TNNI3, TNNT2, TOR1AIP1, TPM1, TTN, TTR, TXNRD2, VCL

Column: 13073_2024_1390_MOESM1_ESM.xlsx-Table_S2-Unnamed_4
Genes (55): ABCC9, ACTC1, ACTN2, ALMS1, ALPK3, ANKRD1, BAG3, CRYAB, CSRP3, DES, DMD, DOLK, DSC2, DSG2, DSP, EMD, FHL1, FKRP, FLNC, GLA, HCN4, JPH2, JUP, LAMA4, LAMP2, LDB3, LMNA, MYBPC3, MYH6, MYH7, MYL2, MYL3, MYPN, NEXN, NKX2-5, PKP2, PLN, PRKAG2, PTPN11, RAF1, RBM20, RIT1, RYR2, SCN5A, SOS1, TBX20, TCAP, TMEM43, TNNC1, TNNI3, TNNT2, TPM1, TTN, TTR, VCL

Column: 13073_2024_1390_MOESM1_ESM.xlsx-Table_S2-Unnamed_5
Genes (61): ABCC9, ACTC1, ACTN2, ANKRD1, BAG3, CASQ2, CAV3, CAVIN4, CHRM2, CRYAB, CSRP3, DES, DMD, DOLK, DSC2, DSG2, DSP, DTNA, EMD, FHL2, GATAD1, GLA, ILK, JPH2, JUP, LAMA4, LAMP2, LDB3, LMNA, MYBPC3, MYH6, MYH7, MYL2, MYL3, MYLK2, MYOM1, MYOZ2, MYPN, NEBL, NEXN, PDLIM3, PKP2, PLN, PRDM16, PRKAG2, PTPN11, RAF1, RBM20, RYR2, SCN5A, SGCD, TCAP, TMEM43, TNNC1, TNNI3, TNNT2, TPM1, TRDN, TTN, TTR, VCL

Column: 13073_2024_1390_MOESM1_ESM.xlsx-Table_S2-Unnamed_6
Genes (158): AARS2, ABCC9, ACAD9, ACADVL, ACTA1, ACTC1, ACTN2, AGK, AGL, ALMS1, ALPK3, ARSB, ATAD3A, ATP5F1D, BAG3, BRAF, CACNA1C, CAP2, CBL, COA6, COQ4, COQ9, COX10, COX15, COX20, CPT2, CSRP3, DES, DMD, DNAJC19, DOLK, DSC2, DSG2, DSP, ELAC2, EMD, EPG5, FAH, FHL1, FHOD3, FKTN, FLII, FLNC, FNIP1, GAA, GLB1, GUSB, HADHA, HADHB, HCN4, HRAS, HSD17B10, IDH2, IDS, IDUA, JUP, KRAS, LAMP2, LDB3, LMNA, LMOD2, LRPPRC, LZTR1, MAP2K1, MAP2K2, MIPEP, MLYCD, MMUT, MRAS, MRPL44, MRPS22, MYBPC3, MYH6, MYH7, MYL2, MYL3, MYPN, NDUFA1, NDUFA10, NDUFA2, NDUFAF1, NDUFAF2, NDUFAF3, NDUFAF5, NDUFB11, NDUFB3, NDUFS1, NDUFS2, NDUFS3, NDUFS4, NDUFS6, NDUFS7, NDUFS8, NDUFV1, NDUFV2, NEXN, NF1, NKX2-5, NONO, NRAP, NRAS, NUBPL, PCCA, PCCB, PGM1, PKP2, PLD1, PLN, PMM2, PNPLA2, PPA2, PPCS, PPP1CB, PPP1R13L, PRDM16, PRKAG2, PTPN11, RAF1, RBCK1, RBM20, RIT1, RNF220, RPL3L, RRAGC, RRAGD, RYR2, SCN5A, SCO2, SDHA, SDHAF1, SDHD, SGCD, SHMT2, SHOC2, SLC22A5, SLC25A20, SLC25A4, SOS1, SOS2, SPEG, SURF1, TAB2, TBX20, TBX5, TMEM126B, TMEM43, TMEM70, TNNC1, TNNI3, TNNI3K, TNNT2, TOR1AIP1, TPM1, TSFM, TTN, TTR, UQCRFS1, VCL

Column: 13073_2024_1390_MOESM1_ESM.xlsx-Table_S2-Unnamed_7
Genes (59): ACTC1, ACTN2, ALPK3, ANKRD1, BAG3, CALR3, CAV3, CDH2, CRYAB, CSRP3, CTNNA3, DES, DMD, DSC2, DSG2, DSP, EMD, FHL1, FHL2, FHOD3, FKRP, FLNC, GLA, HCN4, JPH2, JUP, LAMA4, LAMP2, LDB3, LMNA, MIB1, MYBPC3, MYH6, MYH7, MYL2, MYL3, MYLK3, MYOZ2, MYPN, NEXN, PKP2, PLN, PPA2, PRDM16, PRKAG2, RBM20, SCN5A, TAFAZZIN, TCAP, TMEM43, TNNC1, TNNI3, TNNI3K, TNNT2, TPM1, TRIM63, TTN, TTR, VCL

Column: 13073_2024_1390_MOESM1_ESM.xlsx-Table_S3-Table_S3_Genes_identified_by_other_paediatric_cardiomyopathy_studies_or_in_the_literature_as_case_reports_with_the_corresponding_PubMed_ID
Genes (107): AARS2, ABCC9, ACACB, ACAD9, ACADVL, ACTC1, ACTN2, AGK, AIFM1, ALMS1, ALPK3, ANKRD11, BAG3, BAG5, BSCL2, C1QBP, CACNA1C, CALM1, CAMK2G, CEP135, COXFA4, CRYAB, DES, DNAJC19, DOLK, DSC2, DSG2, DSP, ELAC2, FBXL4, FHOD3, FKRP, FLII, FLNC, FXN, GAA, GLB1, GYG1, HADHA, HADHB, HRAS, JPH2, KLHL24, LAMP2, LDB3, LMNA, LZTR1, MAP3K7, MCOLN1, MRPL44, MYBPC3, MYH7, MYL2, MYL3, MYLK3, NAXD, NDUFB11, NEB, NEK8, NEXN, NKX2-5, NONO, NPHS2, NRAP, PDE4DIP, PKP2, PLD1, PLN, PPA2, PPP1R13L, PRDM16, PRKAG2, PTGDS, PTPN11, RAF1, RBM20, RHBDF1, RIT1, RLF, RND1, RPL3L, RPS6KA3, RRAGC, RYR1, RYR2, SCN5A, SCO2, SGCG, SHOC2, SLC22A5, SLC25A3, SMURF1, SPEG, TAB2, TAF1A, TBX20, TMEM70, TNNC1, TNNI3, TNNT2, TPM1, TRIM37, TRPM4, TTN, TTR, ULK1, VCL

Column: 13073_2024_1390_MOESM1_ESM.xlsx-Table_S10-gene
Genes (39): ACTA1, ACTN2, AIFM1, ALMS1, ANKRD11, COXFA4, DES, DSG2, DSP, FBXL4, FKRP, FLNC, GALNT3, HADHA, LMNA, LZTR1, MAP3K7, MCOLN1, MRPL44, MTOR, MYBPC3, MYH7, NAXD, NEB, NKX2-5, NONO, NPHS2, PKP2, PLD1, PPP1R13L, PTPN11, RAF1, RBM20, RYR1, SCN5A, SGCG, TNNI3, TNNT2, TTN

Column: 13073_2024_1390_MOESM1_ESM.xlsx-Table_S11-gene
Genes (38): ADSS1, ALMS1, BAG3, COL1A2, DES, DMD, DSP, FHL1, FHOD3, FLNC, GLA, KCNH2, KCNQ1, LDLR, LMNA, LZTR1, MFN2, MYBPC3, MYH7, MYL2, NKX2-5, PKD2, PKP2, PLN, POU3F3, PRKAG2, RBM20, SCN5A, SELENON, SHANK2, SLC20A2, SMAD3, TANGO2, TNNC1, TNNI3, TNNT2, TPM1, TTN
